Paper: PMC8659748
Source: Rummagene, which extracts columns of genes from supplementary tables. Genes are given as human symbols even where the study used another organism, and not in the table's order.

Column: main.nxml--Gene_Symbol
Caption: pattern, with no genes noted to have a fold change in expression < –2 (**Table 3**)  Downregulated Transcripts in the Lesional Scalp of Patients with CCCA with a History of ULsHBG2ZBTB16MUC7IFI44LPCGF5FHL5ASPAOGNHBA2CNN1HBA1IFIT2KRBOX1FGFBP2IFIT3CIARTMYH11GKAP1F10ABCB5IFI44PALS2HORMAD1PCDH8PTGR2
Genes (25): ABCB5, ASPA, CIART, CNN1, F10, FGFBP2, FHL5, GKAP1, HBA1, HBA2, HBG2, HORMAD1, IFI44, IFI44L, IFIT2, IFIT3, KRABD1, MUC7, MYH11, OGN, PALS2, PCDH8, PCGF5, PTGR2, ZBTB16
